Paper: PMC11613176
Source: Rummagene, which extracts columns of genes from supplementary tables. Genes are given as human symbols even where the study used another organism, and not in the table's order.

Column: main.nxml-Table_3-Unnamed_0
Genes (9): JUP, HYLS1, ERBB2, MAP3K13, EFNA1, GPR39, MATCAP2, AHR, CD2AP

Column: main.nxml-Table_3-Unnamed_4
Genes (8): TRPC1, PPP2R3A, WWTR1, SNPH, SLC45A1, VAV3, GLI1, BACE1

Column: mmc1.docx-2-HCC
Genes (5): EGR2, NFATC1, KLF6, FOXO1, SP2

Column: mmc1.docx-2-ICC
Genes (5): FOXC1, RXRA, KLF5, RARG, ZNF432
